Gene lists read by software from the paper's tables and supplementary files (Rummagene). Names were converted to human gene symbols, whatever the organism studied; row order is not kept.

Genes (16): PAIP1, ESR1, SKP1, MYCBP, E4F1, DALRD3, ROGDI, BAZ2A, TBC1D9, MAPT, NME5, ENSA, WWP1, TCEAL1, ACOX3, DCAF16
Column: v1.xml-TABLE_1-Pearson_correlation

Genes (13): MAPT, CA12, GATA3, MYB, DCPH1, RHOB, CERS6, TBC1D9, NPDC1, PBX1, RAB25, SKP1, ESR1
Column: v1.xml-TABLE_1-Mutual_intormation

Genes (12): ECI1, SKP1, ESR1, MAPT, GATA3, RAB25, PBX1, CA12, CERS6, MYB, RHOB, SLC19A2
Column: v1.xml-TABLE_1-Unnamed_6

Genes (14): FLNB, GATA3, ESR1, CERS6, SEMA3F, PBX1, ENSA, OVOL2, PAIP1, RAB25, SKP1, MAPT, CA12, CSNK1A1
Column: v1.xml-TABLE_1-Unnamed_8

Genes (16): BZW1, MRTFB, ESR1, CHAD, FPGT, ACOX3, SLC44A4, MYCBP, EXOSC7, MAPT, FAM8A1, PNPLA4, MYB, PGRMC2, HPN, TBC1D9
Column: v1.xml-TABLE_2-Pearson_correlation

Genes (15): MRTFB, SLC19A2, TMCO1, FOXA1, ERBB3, FLNB, MYB, MYCBP, FBP1, RNASE4, GATA3, KCND3, ESR1, LZTFL1, PIGT
Column: v1.xml-TABLE_2-Mutual_information; v1.xml-TABLE_2-Unnamed_6

Genes (15): ESR1, SLC19A2, FLNB, MRTFB, MYB, LRIG1, GATA3, FOXA1, KCND3, CA12, VIM, LZTFL1, PBX1, MYCBP, MYO1E
Column: v1.xml-TABLE_2-Unnamed_8

Genes (12): CELSR1, BCL2, ESR1, MAPT, RBM47, RYBP, SKP1, TECR, MYB, KCND3, FOXA1, SCCPDH
Column: v1.xml-TABLE_3-Pearson_correlation

Genes (13): ESR1, SLC39A6, SKP1, COA3, DNALI1, MYB, LZTFL1, GATA3, TECR, FOXA1, P4HTM, NDUFA10, BHLHE40
Column: v1.xml-TABLE_3-Mutual_information

Genes (14): SKP1, MYB, SLC39A6, NDUFA10, BHLHE40, DNALI1, ESR1, TTC39A, GLUD1, FOXA1, TECR, LZTFL1, GATA3, P4HTM
Column: v1.xml-TABLE_3-Unnamed_6

Genes (14): MYB, MAP4K4, ESR1, PITPNC1, C1orf54, SKP1, SLC39A6, BHLHE40, FOXA1, GATA3, SMCO4, DNALI1, LZTFL1, TECR
Column: v1.xml-TABLE_3-Unnamed_8

Paper: PMC4983430
